Gene lists read by software from the paper's tables and supplementary files (Rummagene). Names were converted to human gene symbols, whatever the organism studied; row order is not kept.

Genes (426): LTAP1 FAR1 MT-ND1 CARNS1 POU3F3 EDIL3 DCTN1 TSC22D4 ADARB2 PLXNB3 ALCAM PTPRK CDH20 FOLH1 ARHGAP21 HHIP CNP TF MTCH1 SFRP1 MAGI2 ERMN PLXNB1 SLC44A1 LIMCH1 TMEM123 SORT1 ZCCHC24 SOD1 BOK SLC22A17 MARCHF6 MOB3B DYSF MTUS1 MAN2A1 EPN2 ARHGAP23 ASPA CLK1 CCDC88A GNAO1 SPOCK1 TJP1 RNASE1 CYTH1 APBB2 TRIM2 LPAR1 CIRBP PDE4B PIP4K2A KLK6 OMG TUBB4A NFASC PPDPF GABARAPL2 DNAJB2 MARCHF1 PSRC1 PSAT1 MT-ND3 GRM3 RHOBTB3 SRP14 LMTK1 CNTNAP4 HSPA2 ARAP2 PHYHIPL ZKSCAN1 PLLP GPR37 APBB1 ZBTB20 LAMP2 SELENOP KIF1A TMEM59 OPALIN FRMD5 ZNF536 CERCAM COX5B PLP1 KCNMB4 NKAIN2 VAPA SH3GL3 DSTN SPAG9 SUN2 ALDH6A1 AMOTL2 CNDP1 CSRP1 TMEM144 ENAH RAPGEF5 FGFR2 ANK3 MYO6 AK5 MAL MYRF CD22 CLIC4 ANKS1B NRDC LANCL1 NUCKS1 DPYSL5 DYNLRB1 PRNP PRUNE2 CAMK2N1 ZNF280D KIDINS220 SLC6A8 EVI2A MYO1D EPB41L3 PPM1B CTSF BCAS1 PRR18 PPFIA2 CD9 NOVA1 RTN3 NECAB1 PTPRD CPNE2 FADS1 MBNL2 CLASP2 BEX3 CLDND1 CALM1 INSR PDE8A SLAIN1 CDK5RAP3 ZDHHC20 FTH1 DNAJC6 MT3 SOX10 FEZ1 PPM1K ARFGEF3 PHACTR3 MAPT MAP7D1 GPM6B DLG1 SYNJ2 GPRC5B CA2 CDC42BPA SIRT2 NAV1 CBR1 DAAM2 RNF130 ABHD17B SEPTIN4 APOD PCDH9 SHTN1 PRKACB TTYH2 TMEM165 DNER BEST1 KIRREL3 B3GAT1 MARCKSL1 CPEB2 IGSF8 MRFAP1 GNPTG GATM CADM1 PEX5L HIPK2 CDK18 ZDHHC9 VWA1 KLHL32 AMD1 SKP1 PALM2AKAP2 YWHAE ANK2 PPA1 CNTN2 VAMP2 NFIX FAIM2 SELENOF CREB5 ATP8A1 TERF2IP OLIG1 TTLL7 ABCA8 SELENOW MAG APP PLEKHG3 COMT KLF13 ERBIN ELAVL3 PTK2 ADIPOR2 SLCO3A1 LPGAT1 KIF13A FAM124A CLMN ARHGEF2 DSCAML1 TMEM87A UGT8 POLR2F NCAM2 PLEKHH1 SERINC1 SRPK3 RNF144A SOX8 TMEM258 RTKN ARL8A COXFA4 RFTN2 TPPP ENPP2 NPAS3 FRYL SPTBN1 MT-ND4 COBL PMP22 CDKN1C CALM2 ATP6V1E1 HIP1 TMTC4 CKB LGI3 RUFY3 ST18 SPOCK3 DYNLL1 PTBP2 PHLDB1 ANLN TBCB AOPEP AGAP1 NFIB MT-ND2 PPP1R14A ANAPC5 PHLPP1 TYRO3 ATP1B1 CTNND2 MEGF9 SLC48A1 CCP110 DIP2C CFL2 TJP2 DBI STMN1 ATXN1 EEIG1 S100B SIK3 ARHGAP1 DOCK5 COL9A3 SLCO1A2 IL1RAPL1 FGF1 CDK19 MT-CO2 SERINC5 PEA15 VEZF1 HTRA1 RTN4 OSBPL1A MPC1 PLCL1 PTP4A2 CLDN11 QDPR UBB GOLGA7 JUND SEPTIN2 COLGALT2 CDC42EP1 KIF5C KIF1B TSC22D1 SYT11 NRXN3 NPIPB2 ERBB3 YWHAQ BIN1 RETREG1 TOM1L2 EIF1 PLEKHB1 CHN2 GNAI1 ABCA2 COL4A5 FAXDC2 EFHD1 SESTD1 MID1IP1 BTBD3 ARPP19 C10orf90 MAP7 FAM107B DIXDC1 SGK1 PAQR8 SLC12A2 KIAA0930 SNRNP70 ANKH INF2 GAB1 GLTP WHRN NDRG1 PPP2CB GDI1 MAP1B PAIP2 SRCIN1 MAP6D1 DPYSL2 SLC24A2 PXK FUT8 EIF1AX LRP2 CHCHD2 SEMA3B MICAL3 TTYH1 PTGDS ITGB8 DNM3 APLP1 HNRNPDL MXI1 WBP2 MOBP ATG13 SECISBP2L PPP2R2B DDX17 C21orf91 LHPP CALD1 NDRG2 NEO1 CRYAB BBX TNRC6C TMTC2 FNBP1 SCD OLIG2 SLC31A2 PEBP1 MYO18A RGCC SEMA6A SEPTIN7 DOCK9 ADD3 PON2 MBP NCAM1 PLAAT3 AMER2 SEPTIN8 QKI KCNH8 RHOU USP54 CTNNA3 LARP6 SCD5 MOG ANO4 PDE1C NKX6-2 SCARB2 TALDO1 DLG2 TUBA1A JAM3 CDKN1B RAB40B CAPN3 PGRMC1 C1orf198 RFFL RNF220 FA2H PCSK6
Column: 41467_2022_28626_MOESM4_ESM.xlsx-Progenitor_2-row_names
Caption: We have recently confirmed the progenitor identity of NGFR+ (i.e. CD**2**)  Supplementary Data 2

Genes (1233): LMNA EIF1B KANK1 AGAP3 SPOCK3 ATP1B1 DOCK10 TJAP1 FBXL7 NDRG2 PLPPR1 TOM1L2 FBXO9 KIAA1755 NDUFS6 SRPK2 GABARAPL1 SREBF1 AZGP1 GRHPR MT-ND2 PPA1 ERBIN SLC27A1 KIAA1958 RFFL PPP1R21 TCEAL7 PTK2 YPEL2 THRAP3 NRXN3 PLEKHG3 LRCH3 CDH20 MBOAT2 NKX6-2 RAB7A APBA2 ZNF644 DNAJB2 CUTA DCTN1 NAPA GRIA2 BEX2 TPRN RNF103 LDB3 NINJ2 RGCC LZTS2 FRMD4B MAGT1 DIPK2A OLIG1 RAB30 ELMO2 DSCAML1 SLC38A2 CYP51A1 ADGRB3 CAND1 USP34 RNF220 GDI1 MPRIP ASPA PEBP1 NUCKS1 AKIRIN1 UBR3 TAX1BP1 LIFR SREBF2 MAP4K5 FEZ1 ADCY5 FAR1 PPFIBP1 QDPR FTH1 TOGARAM1 FSCN1 ALKBH5 CWC15 POLR2G ALDH3A2 PJA2 HHIP NOVA1 BRD10 SLC25A29 SIRT2 TSG101 HIBCH ZNF462 CSDE1 MFAP3L PAIP2 PKP4 DDX17 TPM4 CDK5RAP3 OMG LAMP1 CSRP1 MTCL2 TTYH1 TMEM235 GNAI2 RANGAP1 ZFR TF ITGB8 CPEB2 HEPACAM CNBP ITPKB PCSK6 SYNJ2 FMNL2 CNTNAP4 CYTH1 SFPQ RHOA ANKRD12 RUFY2 SRCIN1 MAN2A2 SEPTIN8 EDF1 SCARB2 ACTR1B NPIPB2 PDE4B KLF9 P2RX7 PTPN13 CDK17 MAPK8IP1 ACTN4 ARHGEF37 C1orf198 ENOSF1 TULP4 CALD1 PCNP CDK19 MPDZ EI24 CXADR SEMA4D MVB12B CAPN3 BMI1 OSBPL9 ENPP2 SHROOM1 MTCH1 ARL8A SLF2 SAMD4B PLD1 LRRC7 RALGDS SLC5A11 ENPP4 KLHL42 UGT8 HMGB1 CDH19 GLTP MAN2A1 TMEM98 TAOK1 ZNF493 TMEM151A ANKRD17 PGRMC1 CIRBP KIF19 NOMO1 POLR2F ZC3H6 USO1 CLDN11 RDX SLC25A4 TPPP TENM3 BNIP3 USP54 FMC1-LUC7L2 EFHD1 TM7SF2 ERMN CLIP4 TNIK NUMA1 AIF1L SCCPDH SPTLC2 CADM4 SLC24A2 MEIS2 GLO1 SQSTM1 PTP4A2 EPHX1 PSEN1 CDC50A RNF144A FAF1 FUS CD99L2 TMED10 LRRFIP2 GNAO1 LANCL1 SLC22A23 SELENOP PRH1 OCIAD1 COL9A3 UBA1 GJB1 CDC42BPA KAZN AGO3 APOD ATL1 CCP110 SEMA6D NASP RETREG1 UBB KCNMB4 CFL2 SFRP1 ZRANB2 SARAF ROBO1 PLP1 CCNI RMND5A LTAP1 PHACTR3 GET1 DOCK3 TSC22D1 RAB5B ADAR C10orf90 BCAS3 PLPP2 GSTP1 FAM107B COX8A PPP1R16B TTYH2 PPP1R12B ATG4C TERF2IP TRA2A PRNP USP48 CTNNA1 PTN KIDINS220 SEC62 RTN4 MYO1E DPYD CLPTM1 GPRC5B RAB40B AGTPBP1 SEPTIN4 UNC5B MGST3 POU3F3 JUND ST18 KIF5C PTGES3 LMBRD1 U2SURP CPOX NTRK2 ANO4 BMERB1 ARRDC3 PHGDH LSAMP ARPP19 HSPA2 FBXL3 CPD SLC31A2 HINT1 ZMYM2 SEMA3B ANKRD28 NACAD MAP4K4 TM9SF3 MAGI1 GDE1 VAMP3 MXI1 NDUFB4 ELAVL3 IVNS1ABP CEP290 TMEM41B KMT2E GRID1 SOBP SF1 PRR18 TMEM245 YWHAQ HSPA8 LPGAT1 HOOK3 KIF2A RASGRP3 EIF1 KAT6A SENP5 ATP9A ST3GAL5 MRPS5 GLUD1 PPP1R9A MOB3B MEGF10 APPBP2 TSC22D4 C18orf32 CRBN AMER2 DPP6 BIN1 CNDP1 FGFR2 CHADL ARHGEF2 SH3D19 KDM6A ATP6V1E1 GAS7 RAP1GDS1 DNAJC6 PAFAH1B2 TMEM230 ANKH IQGAP1 SIK2 BRSK1 IRF2BP2 ELOVL5 PTPRD AMOTL2 PCM1 ATP6AP2 PLPP1 ZEB2 EVI2A ZBTB20 ATXN2 FGF1 NEO1 SASH1 FAM13C ADD3 LUC7L2 COX5B POGZ DHCR24 PARP1 REEP5 PTPRK MFF SYT11 DOCK9 MTRR SLC12A2 SNX30 NAPEPLD TSPAN15 TMEM144 PCDH9 PTGDS PHLDA3 SH3TC2 TCEAL4 STXBP3 PTPN11 FAN1 PSMB7 TMX2 CHMP5 SRP9 WSB1 C21orf91 SERINC3 NPIPA5 NKAIN2 AGAP1 INSIG1 NBR1 ENOX1 ENDOD1 CADM1 MAP7 RAD21 SLCO3A1 CD22 FYN KIF3A MAU2 PRRG1 CD47 EPN2 MAT2A PLD3 CKB ABHD6 SKP1 PNPT1 ACER3 TMEM106B AHI1 ALDOC GAB1 UBE4A CNDP2 PREPL KLF13 RTN3 PLCL1 N4BP2L2 MDH1 FXR1 CTSF MAP6D1 IGSF11 TJP1 PIP4K2A PSIP1 ZNF280D LUC7L3 TTLL11 CLIP3 HNRNPA2B1 WDR7 TPPP3 NDUFB9 RTKN SRSF11 REEP3 DLG1 CALM1 ATP1A1 BEX3 RASGRF2 SCOC RPS6KA5 CERCAM MT3 CLU RYBP ADIPOR2 NLGN2 FNBP1 TACC1 FUT8 SEPTIN2 ARHGEF7 CLCN4 GSN PRDX1 RNF13 RSRP1 MICAL3 PARK7 FAM124A PHLPP1 RALGAPA1 MARCHF6 SESTD1 POLR2I PAFAH1B1 CERS2 SCHIP1 CSNK1E DNAJA1 CLDND1 DPF2 TUBA1A VWA1 SMIM14 RDH11 PRKACB FOLH1 EMC10 KTN1 TLE4 BACE1 PLPP3 ARNT2 EDIL3 APC LRP6 SGIP1 MON2 DNM3 C11orf58 SNX9 KLHL2 TRIM2 RAB4B ARL2 MARCHF1 RYR2 VPS35L PPDPF ARAP2 LDOC1 RNF141 YWHAE ZCCHC24 EFNA1 TMEM258 PLEKHA1 FRMD5 PACS2 DDR1 CLMN TMED7 RAB6A SERINC1 RAB11B LGALS3BP MYO10 ZNF706 FAM222A SPATA13 GABARAPL2 KIAA0930 NCAM1 GRIA4 ANKRD40 RCAN2 DIP2B GNPTG ABI2 CMTM5 KCNJ10 PFN2 EPB41L1 SHISA4 SH3GLB2 RAB11FIP4 DEPTOR HINT3 CCNY ARID5B SH3BP4 PPM1K DPYSL5 ARHGAP23 NPHP3 SLCO1A2 ACO2 CFL1 NXPE3 FDFT1 BBS2 ARHGAP5 TAPT1 HIP1 TOB2 CD46 SLC22A15 MAVS PLEKHB2 ATP11A AOPEP PRKAR2A NIPAL3 TRIM9 PAQR8 PRKCSH EXOC6B PAPSS1 SOD1 PDE1A CLN8 ZNF536 APBB2 CYP7B1 CCT4 NFIX TRAPPC12 FCHO1 TMEM184B SGK3 YY1AP1 TMTC4 CNTN2 PRKAR1A SBDS WHRN BBX NAALADL2 SMARCA5 PIK3C2B KIF1B NFIC CA2 PSMB4 NCOA6 SOX2 PKD1 ANKIB1 PPM1H MPC1 NAP1L4 C12orf76 KIZ HECW2 LHPP MYO6 USP11 SEC14L5 TCF4 WBP2 LGI3 ZKSCAN1 PDE7A CACNA2D1 LDLRAP1 ST13 CDC14B ATG13 PSAP SHTN1 AK3 SAR1B ANLN MTMR10 NKTR TMEM87A TUBB4A SYNGR2 RNF5 ATXN1 ELMO1 PLXNB3 TCF12 SELENOW CRTC3 STARD9 ATP8A1 KCNH8 PREX1 USP9X LSS TSPAN5 COXFA4 ZNF704 CPNE2 SLC6A1 LRRC8B GLG1 HNRNPR DSTN NECAB1 KIF13A EPS15 GLUL NEMF MTUS1 ANK3 SFSWAP SLC4A8 OTUD7B DNER CNP UBL5 TXNIP RHOU STARD7 DYNLL1 EIF1AX PSMB1 BEX4 CTTN ZNF281 YWHAB PAQR6 EEIG1 DYNLRB1 HNRNPL ASTN2 GPSM2 CD82 CRYZL1 TFEB RBPJ AMD1 ITPK1 RICTOR DLC1 IQCK CRYAB NALCN RABGAP1 TMTC2 SOX10 CCNH ATP2B4 PLEKHB1 CHTOP DICER1 TYRO3 HERC2 DST RERE ADARB2 GAPDH SERINC5 KLHL32 KHDRBS1 SPART SCD5 CTNND2 HNRNPDL ATG2B GPR37 RHOG DDX24 NFASC CD9 ARHGAP1 SGCE ACTG1 DHX15 ATP10B NDUFB8 MDN1 PRKX AIG1 AK5 EID1 ALCAM SUN2 PSMD8 ITCH PPP1CC GCLC CLSTN1 PALS1 PLLP XPO6 TALDO1 MARCKSL1 SRSF5 PWWP2A MATR3 TNS1 PEA15 FRYL GREM1 SKIC3 PMP22 KHSRP SCG5 RGL1 PAQR4 KLHL24 CIAO2B DAZAP2 CBFA2T2 UBE2B SLC22A17 ABCA8 RNF130 WDR59 BPTF UBE2R2 ECH1 THBS2 PLIN3 SOX8 CNOT2 CORO2B FBXO7 LGR5 TPD52 TMEM123 RHOBTB3 CXXC5 PPP2R2B FAM171A1 BLTP1 PKD2 SFT2D1 VAMP2 DMTF1 CBX6 MOBP SH3GL3 PCMT1 XRCC5 GRIN2A NFIB RNF10 ENO2 WNK1 NECTIN1 ARHGEF10 SCD SECISBP2L COBL TTLL7 MAP7D1 PRKCQ FASN USP32 ZIC1 CHKA SGK1 ARFGEF3 UNC5C FAXDC2 LITAF PRUNE2 ELL2 ZNF652 KCNIP4 MAP1LC3B MYO1D DLG2 EZH1 MAP1B LMTK1 CTNNA3 CREB5 FADS1 FNIP2 ANK2 BCAR1 ABHD12 MBNL2 COLGALT2 USP40 MECP2 PPP1R14A KLF15 SPTBN1 FAIM2 KAT2B ERBB4 STRN ARID4B ELF2 TBCB PCBP4 FIS1 SPAG9 BACH2 HBS1L ARPC5 TPTEP2-CSNK1E SORCS2 KIF13B DYNC1H1 DYNC1LI2 WIPF1 PYURF SLC44A1 PPP2CB PSRC1 FIGN HEPN1 SEPTIN7 CAT PPFIA2 PAXBP1 IGSF8 CAMK2N1 GATM ELAPOR2 FA2H C6orf89 SDHA PSD3 ERBB3 SIK3 TMEM59 TSPAN3 FAAH COL4A5 PHYHIPL BPNT2 BNIP3L APP TTC3 SNX1 LIPA QTMAN CELSR2 CCDC152 RHBDD2 HIP1R ENAH EIF4A2 PDK4 NT5DC1 MYL6 PLAAT3 RNF167 DIP2C NDUFS2 VEZF1 SLC6A9 GRAMD2B DOCK5 CDC42EP1 NPC1 PHLDB1 GRM3 EFS LPAR1 PPM1B CLTA MBP RAB10 ZNF638 MAP1A PCDH17 NENF HIPK2 MTURN MEGF9 RBBP6 LIMCH1 MAG ANKRD18A NSD3 BOK C1orf122 HNRNPK JAKMIP2 RAPGEF5 NLGN1 HNRNPC CASC3 MAPRE2 SLC45A3 PRRC2C NFIA CLK1 PXK USP31 DYNLL2 APBB1 HNRNPH3 ARHGAP21 FOXO1 CANX ACTR1A APLP1 TNRC6B NDUFS7 ANKRD36C PON2 RTL8C LARP6 SORT1 RTF2 GIPC1 EVA1C ZDHHC20 MFSD6 TMCC2 SLC48A1 MYLK KMT2A NAV1 GIT1 DMD ANAPC5 PSAT1 RIF1 INPP1 PTBP2 SRRM1 FHIT OLIG2 RO60 MID1IP1 CADM2 NDFIP2 S100B ZNF365 PPP2R2A HNRNPU CBR1 CYP27A1 GSTO1 MRFAP1 ARIH2 LUC7L CCDC88A MTDH KIRREL3 IL1RAPL1 DIXDC1 RTL8A EIF4G3 DOCK1 MAL NCKAP5 WAC MAPT BTBD3 AUTS2 TNRC6C ROGDI RNH1 B3GAT1 MPP2 TIA1 PLXNB1 CES4A ZNF608 RBM5 MYRF CHCHD2 YPEL3 MORF4L2 EMC2 GPM6B CSNK1A1 GOLGA7 SCRG1 ZC3H13 HDAC11 PHF19 TMEM125 NLK ARGLU1 SHROOM4 PLEKHH1 SHC4 ABCA2 MAGI2 MOSPD2 WDR20 FNTA HSPA1B ADD1 FAM53B SPARC NTM FOXN2 H3-3B TMBIM6 ARL6IP5 CLCN3 SLAIN1 ELOVL7 POLR2A GABARAP TMEM63A COX7A2 POGK CUEDC1 IPO13 ANXA7 OPALIN RBBP4 TMEM165 FAM219A SLC20A2 PHIP ACYP2 CYB5R3 ECPAS IDI1 INF2 GPHN CTSL CSNK2B KDSR ELOVL1 YIPF4 MORF4L1 PCDH10 HACD2 ZFHX4 PTPRF OSBPL1A DTX3 NICOL1 SLTM LAMP2 SRPK3 NCOA7 DYNC1I2 AFDN WWOX AGPAT4 SLC25A13 ITGA2 RFTN2 PALM2AKAP2 DAD1 QKI HTRA1 CAMTA1 PEX5L GJC2 PTMA TJP2 ADAMTS4 DAAM2 UBE2D2 HHATL ZSWIM6 NPAS3 MACF1 KIF6 OTUD7A CDKN1B ENOPH1 CDC42BPB LRP2 CLIC4 STOX2 OSBP2 GNAI1 ZDHHC9 USP47 DYSF OAT CLASP2 KLK6 TMEFF2 PHB1 PPIA NCAM2 COL9A2 AKAP6 UBE4B FKBP3 RASSF4 PDE8A TNKS RNASE1 PUF60 CARNS1 PIEZO2 NDRG1 CHN2 HID1 TRPC4AP INSR VRK2 ANKS1B ITGAV MOG FAM177A1 CDKN1C CALM2 DIPK1A SNX3 JAM3 CDR2L CCSAP BCAS1 ZHX2 IQCJ-SCHIP1 SEC11C IQSEC1 HP1BP3 TECPR2 SLC6A8 CDK18 SGCB SEMA6A YWHAZ PROX1 PPP2R3A DPYSL2 ATP2A2 TMCC3 NDFIP1 MAGEH1 STK39 MT2A HGS RUFY3 SUGT1 ABHD17B MIGA1 MYO18A AGO2 DUSP7 PBX1 ALDH6A1 SYPL1 KIF1A SPOCK1 NR3C1 HACD3 ILF3 STMN1 STXBP6 PDE1C TARS3 FBXO32 ZFYVE16 PDCD6IP SUCLG1 RHOB PPP1R3E LRRC1
Column: 41467_2022_28626_MOESM4_ESM.xlsx-Progenitor_1-row_names
Caption: We have recently confirmed the progenitor identity of NGFR+ (i.e. CD**2**)  Supplementary Data 2

Genes (897): ASAP1 TGFBR2 FPR1 MAN2B1 HLA-DRA BAZ2B BRK1 MTHFD1L SYK IFITM3 BIN2 KCNMA1 TMSB10 SSH2 USP24 ZNF710 ATM ZFHX3 ARHGAP27 MYO1F PDS5A RPL9 RPL15 RIN3 OAZ1 RPL29 TNRC18 TAF1D PKM CEP350 HEXB EIF3L MGAT1 KCNIP1 GPR34 NOP53 SLC2A5 CTSS TMEM109 EVI2B DISC1 AFTPH STAT3 SH3BGRL LPIN2 FOLR2 SCAF11 TUBA1B ATP2B1 NT5C2 BNC2 APOC1 CD4 ADGRG1 S100A11 PIAS1 BTAF1 ATP8B4 GNAI2 RPS6KA3 CAPG FGD4 SH3RF3 RABGAP1L EXOC4 RPS5 HLA-DMA NUMB CSF1R SERPINB6 HNRNPA1 SPP1 RUNX2 P2RY8 IFNGR1 SCIN GAS6 RPS10-NUDT3 SMAP2 DNAJB1 RPL3 RPL7A ZNF609 DOCK11 RPL38 SIRPA IL6ST SETD5 CTSL FSCN1 SKIL CLEC7A ZFP36L2 MGAT5 PACS1 JAK1 FRMD4A SP100 SAT1 PPP6R3 PBRM1 AAK1 ARL6IP4 GALNT2 BCL2L2-PABPN1 DDX3X APBB1IP CCNI CST3 GNAQ SUSD3 AUP1 RESF1 ZFAND3 HLA-DQA1 VSIR PTEN NAV3 CKLF SPATA13 SH3KBP1 ZFAND2A CD59 RFX3 SETX AKR1A1 PBX4 SPPL3 ARHGEF1 PADI2 JDP2 KLF6 PNISR UBE2D3 PRKCH CEBPD MS4A14 CD81 UBA3 CARD11 LRRFIP1 TMED9 IL17RA RPS7 ARPC1B PIK3R1 RPL27 SKI GAA CTBP2 JAZF1 HLA-A ADK ADAM28 TMBIM4 REL SDCCAG8 ZBTB16 CD302 SLC4A7 SEC24D YBX1 CPED1 C1QA DAP3 RPL26 CHD1 ITGAX PALD1 ANP32A RPS3 HERPUD1 DENND4A USP6NL SLC16A3 SOAT1 OGFRL1 KAT2A AIF1 TPI1 RPL30 TAOK3 MAML2 MAML3 UGCG ACSL1 LGALS9 HCST CPVL GAB2 NCKAP1L LASP1 TBC1D4 FOXP1 RAPGEF1 MED13L SIPA1L2 GNAS ARHGAP25 TPT1 TSPAN14 HSPA1A CHD7 SDK1 HSPB1 IKZF1 CSF2RA SCN1B JAK2 NHSL1 CELF1 ERICH1 TRA2B RABEP1 FAM168A LCP1 POU2F2 HSPA8 RPS24 RPL10 SLCO2B1 RPLP0 FOXN3 ANXA5 SPINT2 RGS19 SYNDIG1 HEATR5B TMT1A EP300 MYO9B MEF2A FMNL3 HLA-DPB1 HS3ST4 PDE3B CREBBP UTRN HSP90AA1 TBXAS1 CUL1 FBXO11 IFNGR2 USF2 TNS3 BST2 TTC19 SETD2 ATP5F1A MICOS10 GYPC CD63 KHDRBS3 BTG1 CPEB4 PARP8 TPM3 HLA-DRB1 KDM2A PRKAG2 PEAK1 RHBDF2 BAZ1A RPL13A RPL13 EPB41 PRKCA RPS25 AGO4 RNF166 SERPINB9 SYNRG TNFRSF1A THOC2 USP53 VPS13C VAMP8 RPL18A TOP1 SIPA1 MYO15B USP15 LRMDA DOCK4 GPD2 MAP3K3 SERPINA1 ZDHHC14 RPS16 MAN1A1 RPL17-C18orf32 BTG2 ACTR2 MAF CSGALNACT1 SND1 LRCH1 KCTD12 FMN1 FYRD1 MYOF GNB4 TSPO CYBB NSMCE2 RAP2A RPS11 PABPC1 MAP3K5 HSPH1 PLCG2 RUNX1 RPL18 DDX5 PDGFB BLNK RPL37A ARAP1 CNTRL IKBKB RNASEK LYN SLC9A9 CTSD ATP6V0B YWHAH NFATC2 DOCK2 RPL12 SERF2 WDR1 RPL27A LONP2 ADAP2 ATP6V0E1 SAMSN1 RBM6 DRAM2 UCP2 SP110 SRGAP1 PTPRC RTTN PELI1 BIRC6 DNAAF9 FYB1 CD84 EEF1G TGFBR1 RPS21 DSCAM WAC COTL1 GRID2 VPS35 RREB1 MLXIP CALR RPL10A COX4I1 HSPA1B BMP2K SH3PXD2B BCL2 HPS3 PLEKHO1 ABI1 IMMP2L MARCKS HSD17B11 NPL SLC1A3 CD86 ITPR2 ARL15 ELMO1 ARHGAP24 GABARAP PCNX2 PTBP3 ENTPD1 PABPC4 RPL32 CYBA CD300A RNF145 CMTM7 ACTR3 RPL41 SCAMP2 LAIR1 BACH1 PABPN1 PMS1 UBE2E2 RPL23A TANC2 NRIP1 RAB31 FTL OLR1 MFSD1 PAG1 IL15RA RPL17 SORL1 ATP5F1E HCLS1 TRIP12 MGAT4A LPAR5 NME2 SMARCA2 PIK3AP1 ADAM9 CD53 CLEC9A TAB2 NRP1 TNPO1 SRGAP2B SNX2 IFI16 CCAR1 GAK CSF3R NUDT3 APPL2 ST6GALNAC3 SNAP23 HM13 RPL36AL RPL28 OSBPL3 UNC13D ST3GAL6 RPL34 ACADVL STAT6 TNFSF12-TNFSF13 SUCLG2 SEC14L1 ETV6 RIN2 PILRA RPSA SSH1 RPS15A ARID1A PICALM TNFSF13 PSMA1 HAMP MBNL1 PTPRJ RPS18 TUBB PLEKHA2 PFDN5 ADCY7 BRD4 HSPD1 RPS19 SELPLG TAL1 MTSS1 FEZ2 HIVEP3 VOPP1 NACA NFKBIA RCSD1 APAF1 CMIP PPP3CA DENND1A PTPN2 ETV5 INPP5D ST6GAL1 TBC1D22A RAC1 OS9 SLC2A3 FOS CHKA RPS12 NAP1L1 CD74 DARS1 RPL5 H2BC5 EEF1D DDIT4 SRGAP2 APMAP RPS20 MS4A7 BHLHE41 TRMT2B CTSC SUSD6 ARHGDIB PLD4 LRP1 ARPC2 RGS1 PI4KA BABAM2 PSAP ARHGAP4 VPS13B ADAM17 WASF2 EXOC6 BACC1 IPCEF1 SELENOH NAGK DDAH2 CUX1 GDI2 PKN2 IL13RA1 LAPTM5 CEBPA HLA-DMB CD68 SERP1 CMTM6 RPS2 FAU RAB1A RPS6 GRK2 ARHGAP31 IRF8 SLC38A10 C1orf56 C3 NF1 TTC17 ADGB TTC7A RYR1 KCNQ3 ARPC3 LST1 SEC24B HSP90AB1 ALOX5 NEDD4L RPS29 HLA-DPA1 ABR DHRS3 CTSH ARMH4 ITGB2 GRB2 LPP DTNB PHF20L1 BRI3 RPL8 FKBP5 SLC8A1 HIF1A PTAFR ZFP36L1 TMEM119 CD99 DUSP1 CCND1 LRRK1 SLA JUN DENND4B CXCL16 CELF2 EIF3H PPARD C1QB SOCS6 CTNND1 TRIO ATG7 TRAK1 NME1-NME2 NIPBL FCGR3A TNFRSF1B TET3 HCK TMSB4X FAM149A PNRC1 B4GALT1 RPS23 STK17A RASSF8 ANKRD44 PGK1 AP1B1 PARVG RPS9 PPP1R12A TLR2 MIS18BP1 CAP1 RNF149 GIT2 FOXP2 IRS2 ALOX5AP CYFIP1 CREG1 RPL11 GPX1 SRRM2 CAPZB GAPDH PRKN RPL23 AXL SLC25A37 HLA-E TANC1 FCHSD2 A2M SEL1L APOE MICAL1 HLA-B PYCARD PTPRE UQCRB FOXO3 ARHGEF40 TMEM176B SEC11A MKNK1 P4HA1 ST8SIA4 EEF2 IL22RA1 NLRP1 KCTD1 MCF2L PFKFB3 SLC1A5 PPP1R18 FCGRT RPS13 LHFPL2 DOCK8 C3AR1 ASAH1 GLDN VDAC1 WASHC4 GGTA1 BASP1 AKAP10 EVL GRN RPL14 RPL36 LMO2 FER SARAF CAPZA2 PLXNB2 ATP6V1B2 GSK3B PUM2 THADA SMYD3 TMIGD3 PLCL2 LDHA RPL24 RAPGEF6 SPIDR ARL5A NPC2 TYK2 SLC44A2 OXR1 SAMHD1 RPLP2 GPRIN3 KLHL5 DAGLB HNRNPM ADORA3 SYVN1 OTULINL FGD2 SLC25A6 FLOT1 GNG7 CTTNBP2 RPL37 RGS10 DNAJC10 UBA52 RPS27A DTNA PHC2 TIMP2 HDAC9 CHD9 SLC15A3 C1QC CCND3 CYRIB APLP2 ROCK1 C1orf162 ATG16L2 GLS STOM MS4A6A ARHGAP15 STK4 MEMO1 MOB1A LDLRAD4 GIMAP4 CNPY3 EEF1B2 RPS15 TIAM1 RNASET2 PLCB2 CHCHD10 IGSF21 TPK1 VSIG4 SMAD3 ADPGK NFATC3 AOAH RACK1 LY86 CHST15 ISCU SNX5 FMNL1 RPS4X AFF1 EML4 TYROBP RBM47 CAMK1D MERTK ACAP2 EIF4B FNDC3B MSR1 ARRB2 LYST LPCAT2 STAB1 MYCBP2 APOC2 FLI1 CEBPB CD37 MACROH2A1 ARHGAP12 CD14 CACNA1A SMARCC2 RERE TREM2 TLN1 ACTB RGS16 PPT1 TLR7 B2M RPL35A RPL35 ATP1B3 FCER1G SRGN SH2B3 ARHGAP26 ANKS1A STAG1 RPL4 MLXIPL ATF6 ETS2 CX3CR1 HELZ NCK2 TBC1D5 RAD51B KANSL1 MEF2C ABCC4 RPS14 CMKLR1 LAPTM4A FXYD5 LILRB4 RALGAPA2 NINJ1 SPRED1 ZYX AKR1B1 RPN2 PLXDC2 C6orf62 COL22A1 CREBL2 TMC8 CHST11 PRKCD COLGALT1 WDFY4 MYH9 ADAM10 RPS8 SFMBT2 TET2 FGL2 CTTNBP2NL PAN3 CCDC50 PIK3R5 MARCHF3 TNFAIP2 PRPF38B NCOA2 CAB39 SKAP2 DENND3 LAT2 MANBA PREX1 MSN RB1 TBC1D2B RASAL2 PRPF40A CLIC1 SNX29 DCAF7 TMBIM6 TRIR RPL19 RGS12 BTF3 GNA13 EIF4A1 DNAJB6 P2RY12 HLA-DQB1 ARHGEF6 GALNT1 RPLP1 EPB41L2 ARHGAP22 RPS17 RPL31 VASH1 RAP1A LPAR6 PRAM1 GLIPR1 B3GNT5 CTSB RPL6 ID2 RPS6KA1 ADAR SLC11A1 AKAP13 ITM2B UVRAG FAM13A RPS28 DIAPH2 CCT6A PFN1 ITSN2 SMURF2 STX7 HLA-C TENT2 FCGR2A UBC
Column: 41467_2022_28626_MOESM4_ESM.xlsx-Microglia_1-row_names
Caption: We have recently confirmed the progenitor identity of NGFR+ (i.e. CD**2**)  Supplementary Data 2

Genes (153): C1QB RPS7 RPL18 RPL30 RPL27 HCLS1 RPS2 SYK RPS17 HLA-DRA ARHGAP26 RPS16 RPL19 RPLP1 RPL5 RPL32 ZFHX3 RPL37A RPL27A CMIP SKAP2 RPS15A INPP5D HLA-E PTPRC RPL36 RPL11 KCTD12 SPP1 CAMK1D ALOX5AP ATM ADAM28 APOC2 C1QA ST6GAL1 TYROBP RPL23A RPS19 C3 B2M RPS20 DIAPH2 SLC25A37 ETV6 MEF2C IFNGR1 RPL23 TMSB10 C1QC GRN CD53 RPL4 DENND3 SLC4A7 ABR RPL26 SRGAP2 RPL13 RPS18 HLA-A ITPR2 ZFP36L1 RPS28 TPT1 RPS23 RPS21 NPC2 BACH1 RPL37 PLEKHO1 FGD4 CHST11 ZFP36L2 IFI16 FRMD4A A2M ARHGDIB LAPTM5 S100A11 SORL1 GRK2 RPL8 CYFIP1 LRMDA TBC1D22A RPS15 LPCAT2 ARHGAP24 RPS6 ERICH1 RPS29 ARHGAP15 CD14 HLA-DPB1 MARCKS PLXDC2 MBNL1 CTSB RUNX1 FCER1G CST3 RPS3 RNASET2 IKZF1 RPS14 SMAP2 HLA-C LHFPL2 RPL38 RPS27A RPS24 RPL35 LPAR6 RPL13A TAB2 COTL1 RPL35A CD74 APOE AKAP13 RPL12 CELF2 LRCH1 FYB1 DOCK8 FOXN3 RPL31 MAF HLA-B RPS13 EEF1G RPS11 GPX1 APBB1IP SP100 SFMBT2 TMSB4X RPL34 RPS4X FAM149A ADORA3 RPLP2 NAP1L1 TBXAS1 HLA-DPA1 RPL7A FCGR3A RACK1 TUBA1B MYCBP2 RPS12 CYBA
Column: 41467_2022_28626_MOESM4_ESM.xlsx-Microglia_2-row_names
Caption: We have recently confirmed the progenitor identity of NGFR+ (i.e. CD**2**)  Supplementary Data 2

Genes (176): DGKB SUMF1 RNGTT UNC5D GALNT13 ADGRL3 PIK3C2G LRMDA NRG3 CPNE4 AGBL4 TRPM3 CTNNA2 TENM2 PRKCE DLGAP1 HDAC9 ROBO2 IL15RA DMD SEC24B SPAG16 BRD8 LRRTM4 RBFOX1 NEGR1 SMYD3 BIRC5 PTPRG KIAA1217 PRKD1 CDH13 CNTNAP2 ADCY2 FUT9 ESRRG FOXP2 DCC KCNQ5 RALYL ADGRL2 CDKAL1 PCSK5 DPP6 TRMT2B ARL15 NALF1 CACNA2D1 ERBB4 PCDH7 SEC24D CCSER1 CAST PDE4D KCNMA1 GRIN2B CNOT1 ZNF133 PLCB1 STX8 SOX6 PARD3B KAZN PRKG1 NTM RFX3 NRXN1 CDK14 THSD7A RYR2 CADM2 GRM7 FILIP1L DPP10 FER LAMA2 GALNTL6 IKBIP ASTN2 NRG1 NAV2 ARHGAP15 SPMIP2 ZNF385D LRRC7 GRID2 MDGA2 P2RY8 PHACTR1 KHDRBS2 EPHA6 RAB37 PTPRT MSI2 SDK1 ROBO1 FBXL17 GPC5 USH2A SWAP70 EXOC4 CFAP299 ZFHX3 GPATCH8 APOLD1 FGF14 DTNA MALRD1 PCDH15 PAAF1 SGCZ NAALADL2 XPR1 PALLD GRIP1 DLC1 HDGFL3 LRBA PARD3 LRP1B ZFPM2 GPC6 SBF2 EYS UNC13D CSMD1 CNTNAP5 OTOA SLC8A1 SOX5 CSMD3 SYT16 PTCH2 PTPRM IL22RA1 SH3PXD2B SORBS2 PRR5L STPG2 DAB1 DIAPH2 MACROD2 WBP1L IL1RAPL2 LRRC4C SGCD CLU GPHN HMCN1 PLCL1 CNTN5 CDH12 CMSS1 MAGI1 IMMP2L DCDC1 RBMS3 CNTN4 ERC2 PRKN NDUFB5 KCNIP4 COL22A1 PBX4 MGAT4C SEMA6D EXOC6 AGBL1 ADAMTSL1 TENM3 TRPS1 TCF7L2 CCDC60 CPA6 KALRN RORA
Column: 41467_2022_28626_MOESM4_ESM.xlsx-Neuronal-row_names
Caption: We have recently confirmed the progenitor identity of NGFR+ (i.e. CD**2**)  Supplementary Data 2

Genes (1136): THEMIS2 SSH2 NFATC1 AGO4 MSR1 MDM2 BRI3 FOSB VSIG4 FXR1 DNAJB6 BNC2 TSC22D3 EIF4B CPEB3 TENT2 UBAP1 MTHFD2 POU2F2 BTG3 MAML2 CHSY1 RPS13 WDR26 TPP1 RREB1 TCIRG1 IRF2BP2 ARPC4 UNC13D MBOAT7 GRB2 SLC25A5 FNBP4 ATP8B4 CSF2RA INPP5D LMO2 MEF2D CD74 UBXN2B UBC PSMA1 LIMS1 UBE2O ATM ADGRG1 RASA2 MS4A14 LCP2 HNRNPA1 RIN2 SDCBP RIN3 TRIO SLC1A3 KMT2E VCP SFT2D2 CIB1 ALOX5AP DNAJB1 RPS15A SLC8A1 DYRK1A TNFAIP2 CNPY3 NAMPT IDI1 PRDM1 H2AC25 TLN2 MICAL1 ARID5A NXF1 CTNNB1 GPRIN3 RILPL2 PIK3AP1 DNM2 FCGRT PUM1 RPL13A ZFP36L1 FPR1 LPP CHST11 CYBB IL15RA USP6NL TNRC18 S100A11 TACC1 NFE2L2 IL1A P2RX4 TOMM7 TCP1 INSIG1 ARHGAP26 FOSL2 KLHL15 KPNA6 IRAK3 NEDD4L KDM4B HMOX1 SINHCAF RNASET2 SLC43A2 STK10 ANKRD11 SH3BGRL IL13RA1 NOP58 ASAP1 BCAS2 TOB1 ATF7IP CD53 RPL29 SRSF7 TAMALIN AP1B1 CLEC2B IL3RA IGSF21 RPS16 IFNGR2 PRKAG2 NRARP EMD NFKB1 PADI2 CSF1R SH3TC1 MECP2 GTF2B SLC66A2 PUM2 DENND4B VASP HSPA5 CDYL AZIN1 RPS17 ARHGAP27 CDK16 SLC23A2 HNRNPU CELF1 UBAP2L CD83 BCAT1 IKBIP RPS3 TYROBP ZFP36L2 RABGEF1 RNF144B SERP1 FAM91A1 C9orf72 RPS5 IKBKE RASGEF1B ANKRD10 TNFSF9 HLA-C CMIP USP53 SH2B3 GPR183 MLXIP IRF8 HPS5 ITGAV EIF4A2 CD86 RGS16 HEXB TTC7B FKBP4 CALR MAFB OGFRL1 LDHA TOMM20 CCDC138 SMURF2 ARHGDIB CCNI PACSIN2 RIPK2 SGPP1 RCC2 NINJ1 HLA-DRA USP15 CXCR4 GLS SIPA1L1 CAPG HMGB2 RANBP2 EEF1D ABCC4 DENND4A GLUL PDGFB YBX3 UQCRC2 PTK2B EXT1 RPL10 PDS5B EXOC6 ST6GAL1 ADAMTS10 DNAJA1 PTCH2 PLEKHO1 ARL5B BAZ1A DUSP1 MYO1F BCL6 C1QC ATP1B3 CDKN1A G3BP2 PLEK CMTM7 DHRS3 HSPA1B MGAT1 RPS24 ZC3HAV1 UBASH3B BRD2 CYFIP1 BACH1 ADAM9 TAPBP NFKBIA PI4K2A ATP13A3 KDM2A TTC7A CUX1 PDK3 MED13L IL1B ITPR2 PRCP PAG1 NLRP1 CD300A NUP58 CMTM6 CD37 ARRDC3 ARMH3 SLA RPL8 RAB3GAP1 TM6SF1 APAF1 ROCK1 BHLHE40 RELA RNF122 NME2 RPS25 MAP4K3 KLF4 RPL7A ADAMTS17 UBE2W TUT7 ATP9B INAFM2 TMC8 CHMP1B HPGDS DSE RPL17 MYL12A PDIA3 PDS5A MOB1A CLIC1 DBI LILRB4 TEAD4 ZNF331 POU2F1 RAF1 RABGGTB RPS18 RPL17-C18orf32 ELF2 SAMD4A PELI1 ACAP2 HK1 MARCHF3 NUFIP2 RNF138 RGS2 SLC25A3 PPP3R1 DUSP2 EIF4A3 H1-10 IRAK2 NEDD9 RPL15 COL22A1 BCLAF1 RASSF3 RNF166 COLGALT1 ST3GAL1 ZFHX3 TBC1D14 SNX8 TNFAIP3 SH3PXD2B HERPUD1 LRRK1 LGALS9 RAC1 TPM3 NFKBIZ RUNX1 METTL17 HIF1A HNRNPL NUMB PIK3R5 CABLES1 DDAH2 CD55 C12orf57 FBXO11 PFKFB3 PLSCR1 HS3ST4 MANBA KLF7 HSP90AB1 ARMH1 CHD1 SETD7 MTHFD1L GGA1 IFNGR1 GRK3 MYO1E TFRC SRA1 SLC25A6 RIOK1 OTULINL EIF4E PRKCH TRIM22 STK17B ITGB2 TPT1 CCNH BTBD1 OSBPL3 IPO7 PCNX2 CEBPB CTNND1 SHOC2 C3 MARK3 TANC2 MT-CO1 RAB1A HAVCR2 RPL18A SUPT5H RNF111 CYP51A1 VEGFA FRMD4A SLC2A3 FAM53C CSNK1A1 TMT1A GTPBP1 RPL3 IFI16 TSPAN14 SEC14L1 HLA-DQA1 VMP1 CCL3L1 RAP1B PTPRE RCOR1 EPB41L3 DDX21 SYAP1 HIPK1 BCL2 SPRED2 SPIDR VOPP1 FCGR3A CELF2 CYLD YWHAH TLN1 SLC3A2 DNAJA4 FAM13A LDLRAD4 CTTNBP2NL NEK7 PLK3 HLA-A FOXP1 LRCH1 DDX39B SAMSN1 SH3RF3 ANKS1A RPL27A TTC19 NRROS EIF1 IER2 NFAT5 RPL24 MOB4 GGA2 ADAM17 MCF2L STAG1 ADPGK SOD2 LPCAT2 APOE MIDN HSPA9 IL10RA UBE2F MS4A7 SLC20A1 RPL35A ARHGAP4 RPS14 RANBP9 GABARAPL1 GOLGA4 ETS2 TGFBR2 SUSD6 PCF11 MGAT5 MTHFS FLOT1 GSN MYO9B SH3KBP1 HSPA1A IFITM3 RPL41 TMSB10 GNA13 ABHD2 SPMIP2 MAP2K4 CYRIA LCOR CLEC7A BLNK ATP6V0E1 RGS1 LHFPL2 NFIL3 RPL27 RUNX2 SIK3 RNF149 MKNK2 PLEKHA2 RPS27A HLA-F RHOH EVI2B HNRNPD IL22RA1 ZMYM2 NDUFA6 SLC11A1 MS4A6E FBL SNX29 RPS20 TAL1 MYADM MAML3 SYT16 MAPRE2 HCST ENTPD1 CAP1 SESN1 UST EIF5 ERCC1 SCIN TMED5 MS4A6A HDAC9 CD69 KLF2 ELOVL5 CSF3R LCP1 CH25H GALNT2 NFATC2 ELOC MALT1 RPL4 CEBPD C1orf56 RPL5 ABR TMUB1 ELL2 TMEM176B HBEGF ZNFX1 LONRF1 YTHDC1 CHST15 NR4A2 TMSB4X CDV3 SNAP23 ATP6V1A ARL6IP1 FAU TSC22D2 HLA-DMB MB21D2 ATP2C1 AMPD2 JUND RPL32 CXCL16 CCL4 KLHL24 MAP3K2 EEF1G SERPINB9 H4C3 KDELR1 DDX3X RAPGEF1 IPCEF1 TREM2 HCLS1 BAZ2A LARP4B FOXP2 ATF4 SOCS3 P4HB SLC71A1 TBC1D22A P4HA1 FAM110B JAK1 C1orf162 PNP HSPD1 H1-2 GAA CYTH1 SMAD7 CNST MTSS1 SYK JDP2 TOP1 KCTD12 PLCB2 SLC2A9 GPX4 SLC39A10 LDLR BABAM2 ATP6V1B2 TOM1 MEF2A GAK B3GNT5 HECA CCL3 NDEL1 ODC1 PABPC4 STRBP CAMK1D H2AC8 GARIN4 EPB41L2 TRPM2 AIF1 FAM78A ZMIZ1 ATP6V0A1 RPL37 IL18 HSPE1-MOB4 OFD1 SKAP2 LONP1 LAP3 SRGAP2B REV3L PHF20 CYCS ENSA CKS2 PEAK1 ARIH1 SRSF5 PFDN5 C1QB HLA-DRB1 RPS6KA1 EEIG2 RPS8 VDAC1 SEC24D RPS21 CAST FOS MTHFR SQSTM1 ARG2 STIP1 MGAT4A CYBA MAP3K8 ERF RPS9 AFF4 RPL10A MAN1A1 SETX STAT3 TMEM70 KLF10 PPP6C ARPC3 FOXO1 PPARD NFATC3 DUSP10 STAB1 DDX5 MRTFA JAZF1 SERPINE1 RPS28 IFITM2 PLAUR IPMK FOXN3 TRAK1 EPC1 RPL35 JARID2 HK2 DPP7 CCNL1 ARPC1B BMP2K ZSWIM6 SLC25A25 MLF1 PAPOLG EGR1 MYH9 LRRFIP1 C3AR1 SERPINA1 CAPZB ATF6 BRD4 RUBCNL KPNA4 NPC1 YPEL5 SIK2 TRA2B SLC4A7 PACS1 RPS6 UFC1 SLCO2B1 NCKAP1L HLA-DPB1 MAFF PNRC1 VASH1 SWAP70 NR1H2 SYTL3 KCNMA1 H3-3A ITGAX ZFAND5 PIK3R1 ID2 SELPLG RYBP WBP11 HEATR5B MSN LAPTM4A UBE2J1 GAB2 OLR1 SRSF3 SRSF10 BIRC6 RPS29 CTSZ SPTAN1 ZFP36 SLC2A5 LST1 ATF3 CITED2 PTBP3 TEX14 PTGS2 HMGCR UBA52 SKI WSB1 PPP1R15A SGK1 RPLP1 BTAF1 PHACTR1 CST3 TNFRSF1B DOCK4 CPEB4 HLA-DQB1 SPRY1 AKAP13 EI24 TAGAP ALOX5 GNB4 FCER1G RPL9 ZNF710 SMAD3 PREX1 CHD2 PARVB NR4A1 H3-3B SUCO RPL11 RAB7A MBNL1 MFSD1 RAP2A UBE2K RLF SARNP RPS23 PTPN1 MTF2 WDR45B ST20-MTHFS STOM PABPC1 PARP8 RPS12 CRY2 RPL18 TPM4 REL CPVL NDUFB5 RPL13 RASA3 CSRNP1 NUP153 TAB2 CPA6 SMAP2 RPL26 TET2 SDHB TBC1D4 LYN GNAS OGA ARHGAP24 SOAT1 MAPRE1 SBF2 CYRIB UBE2B RPL34 NUP98 PPP1R12A PIK3CG APOC2 H2BC5 RPL23A ZCCHC2 ZMYND11 RASSF2 CORO1C TLR7 H1-0 IRS2 UBE2D3 JUNB TUBA1B NAA50 MEF2C DIAPH2 EEF1A1 IER3 ARRB2 CREM RC3H1 DNAJC3 ARAP1 RAPGEF2 GRID2 SEMA4A SNX25 SLC15A3 SNU13 NPL SP100 HSP90AA1 IL17RA AGAP3 APBB1IP RPS4X RPS2 APMAP ETF1 TRIB1 BIRC5 HLA-E SFPQ C5orf15 PLIN2 ETNK1 RB1 PRRC2C KLHL6 SORL1 SEC24B CIITA TRAF3 INPP5F ETV6 TCF25 C1QA ACTR2 ARF1 RFX2 SPDYA CTSB SRGN ESYT2 PRAM1 BAIAP2 BASP1 CTSD RPL31 TENT4B FCGR2A GDI2 TGFBR1 RAB31 BMF JMJD1C ARHGDIA RAMP1 JUN RELT NR4A3 NCOR1 LAPTM5 ASCC2 MORF4L2 CEP170 GUK1 LAT2 ATP2A2 TAOK3 ACTR3 SFMBT2 LITAF RPL23 KIAA0232 XBP1 STX11 SREBF2 DDIT3 ELL CREBBP A2M PRKCA RHBDF2 ADAM28 CACUL1 TTYH3 SLC25A36 SIPA1L2 JMJD6 TBC1D5 PRKD3 RBM39 RBM6 MLXIPL ATP1A1 SLC7A5 PAN3 PMEPA1 RHOQ LMNA GRK2 SCML1 CTSC B4GALT1 UBE2H RPL30 HSP90B1 OTUD1 FMNL2 KMT2C SCAF4 DAGLB MGST2 SH3GLB1 CD4 BRD8 FNIP2 NAP1L1 H2AC6 PALD1 P2RY8 HLA-DMA KLF6 PTPRC PDPN RNF145 SSBP2 HSPB1 RPL22L1 MPZL1 RPS11 CASS4 GNS UGCG ASAH1 NME1-NME2 PSMA7 IFRD1 FGD4 VPS26A SYNGR2 CD14 NCK1 PTP4A1 LPCAT1 SIRPA RBM47 PLEKHG2 SRGAP2 ARHGAP12 LGMN EP300 IRAG2 FCGR1A WDR41 IER5 FOXO3 HLA-DPA1 SPP1 PSAP ARFGAP3 EZR FNDC3B IL4R EIF4A1 AAK1 EHBP1L1 RASSF5 KCNQ3 PTGER4 IFI30 MCL1 ACTB RPLP0 SLC16A3 LRMDA ZNRF2 CAMK2D DNAJC5 KDM6B THADA FAM149A NECTIN2 ANOS1 ATP2B1 NLRP3 RPS6KA2 ZFAND3 COTL1 MAPKAPK2 UBE2A RPLP2 YWHAZ TCF4 GLDN IL1RAP PPM1N FTL RPN2 KLF3 NSMCE2 RPS6KA3 RAB12 ABI1 TUG1 HLA-B RGS10 PDE3B MAP3K3 PIAS1 RHOB PLXDC2 HSPH1 LPAR6 HSPE1 RPL28 RPL12 FUS ZFAND6 DCP2 TIMP2 TBK1 RPS19 IGF2R ARPC2 ACSL1 BID GPX1 RPL37A GNA12 GADD45B CLK1 DENND3 HSPA4 IKZF1 SLC17A5 PTPRJ ELF1 CTSS HAMP SPRED1 EML4 AXL SAT1 MAT2A CSNK1D HCK TMED9 CTSH B2M RPL19 BHLHE41 NAPA TNFRSF10B TMIGD3 TRMT2B TBC1D9 SLC25A37 USP36 BTG1 TMEM140 PDE9A ARHGAP6 RPL39 ITPRIP CEMIP2 TIPARP UCP2 KSR1 PBX4 WAPL FCHSD2 PHF11 FTH1 DDIT4 HIPK3 GPCPD1 YY1AP1 GNG2 GPBP1 GBE1 RAB20 WAC YTHDF3 EIF2AK3 BTG2 TMEM52B ENY2
Column: 41467_2022_28626_MOESM4_ESM.xlsx-Microglia_3-row_names
Caption: We have recently confirmed the progenitor identity of NGFR+ (i.e. CD**2**)  Supplementary Data 2

Paper: PMC8873234 (part 1 of 2)
